Paper: PMC2268925
Source: Rummagene, which extracts columns of genes from supplementary tables. Genes are given as human symbols even where the study used another organism, and not in the table's order.

Column: 1471-2164-9-18-S2.xls-Human_Stanford-Unnamed_2
Caption: of this test. Briefly, a similarity matrix was created for all OXPHOS genes (Figure **2**)  Additional file 2OXPHOS mRNA correlation test. The accompanying tables correspond to the similarity matrix used to perform the OXPHOS correlation test. The Pearson's correlation value (CV) for each pair of genes is shown. The values shown are a measure of the pair-wise similarity between the expression profiles among each pair of OXPHOS gene in the matrix  Click here for file
Genes (56): ATP5PD, NDUFB7, NDUFB9, UQCR10, NDUFS5, NDUFAF1, SDHC, ATP5F1B, CYB5B, NDUFB8, NDUFV2, ATP5F1C, COX6C, ATP5PF, NDUFA7, COX7A2, ATP5F1E, UQCRC2, NDUFA12, NDUFB10, ATP5PB, UQCRB, NDUFV3, UQCR11, COX8A, UQCRFS1, COX7B, NDUFA9, UQCRC1, NDUFA6, SDHA, NDUFS3, ATP5MC2, NDUFB1, CYC1, NDUFB4, NDUFB3, NDUFA11, NDUFS1, NDUFB11, NDUFB5, NDUFS2, NDUFA1, NDUFB2, SDHD, COX5B, NDUFA10, NDUFA3, NDUFAB1, ATP5MC3, NDUFS4, NDUFB6, ATP5MF, NDUFA13, ATP5MC1, AIFM1

Column: 1471-2164-9-18-S2.xls-hGNF-Unnamed_2
Genes (78): NDUFA9, CD14, NDUFA13, NDUFA6, UQCR10, COX6A1, CYC1, ATP5MG, NDUFA7, NDUFB5, UQCRB, COX5B, NDUFB2, NDUFS2, SDHC, NDUFS6, ATP5MC1, UQCRFS1, NDUFB10, NDUFA3, UQCR11, COXFA4, ATP5F1E, ATP5F1C, UQCRH, NDUFA11, NDUFB3, COX6B1, COX17, SDHB, SDHA, NDUFB7, ATP5PO, ATP5PB, NDUFA8, NDUFB1, NDUFV1, NDUFS7, NDUFS3, COX7A2, NDUFA10, UQCRC2, ATP5PD, NDUFB8, ATP5PF, NDUFA5, SDHD, COX5A, NDUFS8, UQCRC1, AIFM1, NDUFS5, ATP5F1D, NDUFA12, COX7C, ATP5F1A, COX4I1, ATP5MC2, NDUFB4, NDUFB9, NDUFS4, DMAC2L, ATP5ME, COX7B, COX8A, NDUFV2, NDUFAF1, NDUFAB1, NDUFA1, NDUFC2, ATP5MF, NDUFS1, ATP5MC3, COX6C, NDUFB11, ATP5F1B, NDUFC1, NDUFB6

Column: 1471-2164-9-18-S9.xls-Conserved_TFBS-Symbol
Caption: and EBOX (E-box binding factors) among others. Please refer to supplementary material (Additional file **9**)  Additional file 9Phylogenetic footprinting of promoters. Phylogenetic footprinting results of all promoters analyzed obtained by DialignTF (Genomatix, DE). Sheet "conserved TFBS" contains the list of all promoters analyzes with the conserved TFBS obtained using the default paramenters of DialignTF. Sheet "Summary" contains a Summary of the data obtained using default parameters of DialignTF. Sheet "conserved TFBS SEL" contains data obtained using DialignTF in default and SEL parameters. Sheet "SEL" indicates the TFBS selected and the parameters used for the analysis in SEL mode. Sheet "Matrix Family Library" contains all Genomatix Matrix families (TFBS families) used in this study  Click here for file
Genes (219): UQCRFS1, CPOX, UQCR11, SDHC, ATP5MG, ATP5MC2, FABP3, PRDX2, COX6A1, IREB2, PSMA7, SLC25A27, UCP3, NDUFB8, MRPL37, COX6B2, COQ7, NDUFV3, MFN2, NDUFS4, NDUFB6, ATP5F1D, TFB2M, NDUFA12, SLC9A6, MRPL51, NDUFB5, ALDOA, ACO1, UQCRC2, MRPL23, MRPL57, MRPL34, PARK7, MRPL13, ATPAF2, NDUFAF1, ETFDH, PRDX5, NDUFAB1, ATP5PB, NDUFC2, SURF1, ATP5F1A, MRPL38, NDUFS5, ABAT, NDUFS6, TFB1M, NDUFB10, SLC25A3, SDHB, ATP5PO, POLG, PDHA1, NDUFC1, ATP5PF, MRPL22, PLA2G1B, ATP5MC3, ABCB7, KARS1, PDK3, NDUFS8, FBN1, GATM, TWNK, VDAC1, MTFP1, NDUFA13, TFAM, HCCS, NDUFA9, COXFA4, NDUFS3, ATP5MC1, MRPL15, MRPL4, MRPL11, UCP2, UQCRC1, DUT, COX17, ALDOC, GPD1, PDHX, COX6A2, NDUFA2, GABPA, MRPL24, AFG3L2, PDK2, ATP5ME, MRPL2, COX10, UCP1, NDUFS1, COX11, GLUD1, MRPS18B, NLN, COX7B, CPS1, BCS1L, FABP4, HSPA1A, SLC38A3, NDUFS2, MTCH2, KIF1B, SPG7, NDUFA1, ATP5PD, SDHA, PRDX3, ATP5F1B, UQCR10, AADAT, SUCLA2, ACO2, POLG2, NDUFB7, CLPP, YME1L1, MPO, UQCRB, COX4I2, COX4I1, PPARGC1A, ATP5MF, NDUFA8, MRPS15, DMAC2L, GNA12, SOD2, MRPL18, COX6B1, AK2, ALDH5A1, CYB5B, GLRX2, DLD, COX7A2, HMGCLL1, PDP2, COX6C, COX7A2L, ATP5F1C, MRPL44, ATPAF1, HDC, CAT, TIMM23, NDUFS7, SLC25A4, ETFB, CKMT2, CHMP2A, AMACR, NDUFA11, ATP7B, NDUFA3, SLC25A5, UQCRH, COX8A, GLS2, NDUFV2, IDH3B, GK, OTC, LDHB, NDUFA7, SLC35E3, NDUFB11, CHCHD2, ESRRA, NDUFA10, PPIB, NDUFV1, SLC4A1, ATP5IF1, COX15, GFM1, OPA3, CRAT, SDHD, P4HB, SLC25A14, SCO1, CYC1, AIFM1, CS, MECR, MRPL10, NDUFB4, NDUFA6, NDUFB9, PPIA, SLC38A2, MICOS13, COX7A1, C1QBP, NDUFB1, COX7C, ATP5F1E, TPI1, APEX2, NDUFA5, NDUFB2, ACADVL, OAS1, RAB32, MRPL49, COX8C, HINT2, NDUFB3, OXA1L, MRPL48, MYCBP

Column: 1471-2164-9-18-S9.xls-Conserv_TFBS_Sel-Gene_Symbol; 1471-2164-9-18-S9.xls-Conserv_TFBS_Sel-Unnamed_19
Genes (96): COX8C, ATP5MC1, NDUFB7, NDUFA10, NDUFS5, NDUFB1, AIFM1, UQCRB, HCCS, COX17, SCO1, NDUFA13, ATP5F1A, ATP5IF1, NDUFA9, NDUFA8, ATP5PD, ATP5F1E, ATP5MG, NDUFA7, NDUFC1, NDUFS6, NDUFB4, NDUFB2, NDUFA11, UQCRH, COX15, ATP5MC2, ATP5MF, COX8A, ATP5MC3, NDUFB6, ATPAF1, SCO2, NDUFS2, COX4I1, NDUFA5, COX7A1, NDUFV2, SDHC, COX6B1, ATP5F1B, NDUFS4, SDHB, NDUFA6, COX7C, COX7A2, COX7B, UQCR11, UQCRFS1, NDUFS1, SURF1, ATP5F1C, NDUFB10, COX4I2, NDUFV1, COX7A2L, NDUFB8, ATP5ME, UQCR10, COX6A2, NDUFB9, ATP5PB, COX6B2, COX6C, NDUFA1, NDUFC2, COX11, NDUFAF1, ATPAF2, SDHA, COX10, COX6A1, NDUFA3, NDUFB11, NDUFA2, UQCRC2, ATP5PF, NDUFV3, NDUFB5, DMAC2L, NDUFS3, NDUFB3, ATP5PO, NDUFAB1, ATP5F1D, UQCRC1, NDUFA12, NDUFS7, SDHD, OXA1L, BCS1L, CYB5B, COXFA4, NDUFS8, CYC1

Column: 1471-2164-9-18-S11.xls-Mouse_GNF-Unnamed_0
Caption: was then annotated for the presence of each TFBS in its promoter (Additional file **11**)  Additional file 11Data used to perform the statistical analysis of TFBS abundance. These spreadsheets show the data used to perform the statistical analysis of TFBS abundance. Human and Mouse GNF microarray data were used to obtain the Pearson correlation values (CV) of each gene to an OXPHOS average gene (the median of the expression patterns of OXPHOS genes that clustered in the hierarchical gene tree). Genes with a higher CV value are those whose expression pattern was most similar to OXPHOS subunits. Each gene is also annotated for the presence of each TFBS in its promoter  Click here for file
Genes (129): UQCRC2, FABP4, MECR, UQCR11, AMACR, COX6A1, ATP5MC1, UQCRH, NDUFA12, ATP5PF, NDUFS1, VDAC1, KIF1B, GLRX2, MRPL33, NDUFS8, COXFA4, CYB5B, ATP5PO, SLC35E3, SDHA, NDUFS4, COX6A2, NDUFV1, COX4I1, ATPAF2, SDHB, NDUFA5, NDUFB5, ACO2, MRPL34, IDH3B, PDP2, NDUFAF1, MTCH2, MRPL23, SDHD, MRPL24, UQCRFS1, COX8A, ATP5ME, CYC1, SLC25A5, ATP5PB, NDUFA10, TFB2M, ATP5MC2, CS, ATP5PD, COX6B1, MFN2, NDUFA8, COQ7, AFG3L2, NDUFC2, ATP5MF, ESRRA, UCP3, SPG7, NDUFB9, NDUFB3, NDUFB4, ALDOA, NDUFB6, CHMP2A, DLD, COX7C, NDUFS2, PRDX3, NDUFA9, NDUFB11, ATP5IF1, ATP5F1D, NDUFB7, NDUFV2, MRPL2, POPDC2, NDUFS7, COX7B, NDUFB10, NDUFA13, BCS1L, ATP5F1C, COX4I2, MRPL57, MRPS18B, GATD3, MTFP1, ATP5MC3, NDUFA7, NDUFS5, COX7A2L, NDUFS6, MRPL44, COX7A2, DMAC2L, POLG2, NDUFV3, SLC25A27, MRPL37, COX7A1, MRPL15, SLC25A3, GABPA, NDUFA3, OXA1L, COX6C, AIFM1, POLG, UCP1, MRPL4, MRPL49, AADAT, UQCRC1, ATP5F1A, ATP5F1E, NDUFA6, ATP5F1B, SURF1, SUCLA2, CHCHD2, ETFB, OPA3, ATP5MG, TFAM, UQCRB, COX15, SOD2, PPARGC1A

Column: 1471-2164-9-18-S11.xls-Human_GNF-Unnamed_0
Genes (153): SLC25A4, TFAM, NDUFA5, TFB2M, NDUFV1, SOD2, MRPL23, ATP5F1A, COX7A1, NDUFS8, COX4I1, NDUFA7, CYC1, NDUFA8, GLRX2, MRPL48, MRPL49, AMACR, NDUFS5, UQCRFS1, TFB1M, CYB5B, KIF1B, POLG, HMGCLL1, SDHC, UCP2, NDUFAB1, COXFA4, AIFM1, NDUFA6, COX10, OPA3, NDUFB11, MFN2, ACO1, SLC25A3, NDUFB5, CHCHD2, NDUFB6, NDUFB1, ATP5F1B, SLC4A1, NDUFA9, ATP5MC3, MRPL4, DMAC2L, ETFB, CPS1, SURF1, ATP5ME, ATP5PF, IDH3B, ATPAF1, ATP5F1D, UQCR11, MRPL33, MRPL57, MRPL24, ATP5MG, POLG2, NDUFA13, DLD, SDHA, ATP5PO, NDUFS4, SDHD, NDUFA11, ATP5MF, SUCLA2, ATPAF2, NDUFB2, ESRRA, NDUFS7, MRPL18, COX4I2, AADAT, MECR, ATP5MC2, VDAC1, COX6C, COX15, NDUFB4, SDHB, MTCH2, PDP2, COX6A1, COX6B1, ATP5F1E, SLC25A14, ATP5MC1, AFG3L2, COX11, ATP5F1C, NDUFC2, COQ7, CS, UQCRB, ATP5PD, MRPL2, FABP4, POPDC2, SLC25A5, MRPL15, SCO1, BCS1L, NDUFB7, GABPA, NDUFAF1, NDUFS6, ATP5PB, COX7B, IREB2, COX7A2L, MRPL34, ATP5IF1, OXA1L, NDUFA3, SLIRP, NDUFS2, COX7C, P4HB, ACO2, GATD3, UCP3, MRPL37, PRDX3, UQCRC2, UQCRC1, SLC35E3, MRPL44, NDUFB9, SPG7, NDUFS1, NDUFB10, NDUFB3, NDUFC1, NDUFV2, COX6A2, UQCRH, ALDOA, NDUFA10, COX7A2, UQCR10, NDUFA12, MICOS13, COX8A, MTFP1, CHMP2A, MRPS18B, NDUFB8, UCP1, HCCS

Column: 1471-2164-9-18-S10.xls-promoter_mapping-Unnamed_1
Caption: silico analysis showing a high degree of concordance between both methods (see Additional file **10**)  Additional file 10Prediction of core promoters vs. experimentally identified. The table compares promoter elements identified experimentally (left column) with the predicted in this study (right column)  Click here for file
Genes (96): COX8A, NDUFA6, NDUFA8, NDUFB4, NDUFB11, COX6A2, NDUFB10, SCO1, NDUFA3, COX6B2, ATP5F1B, COX15, COX4I1, NDUFS2, CYC1, NDUFV2, COX8C, COX11, ATP5MF, NDUFAF1, CYCS, COX7A2L, NDUFB5, ATP5F1E, ATP5PB, NDUFA2, NDUFS4, NDUFA12, UQCR11, NDUFA5, SDHC, NDUFA7, ATP5MG, ATP5PF, NDUFA10, NDUFV3, NDUFC1, ATP5IF1, ATPAF2, NDUFB3, HCCS, UQCRB, NDUFS8, NDUFS7, NDUFS1, SURF1, UQCRC2, NDUFV1, NDUFB2, ATP5ME, COX6A1, UQCRH, NDUFB9, NDUFB8, ATP5PO, COX10, NDUFA13, NDUFB6, ATP5PD, ATP5MC2, AIFM1, COX7A2, COX6B1, NDUFS6, CYB5B, NDUFS5, UQCR10, NDUFB1, SDHD, OXA1L, NDUFA1, SDHA, BCS1L, NDUFS3, COX6C, ATP5MC1, NDUFA9, COXFA4, COX7C, NDUFAB1, UQCRC1, ATP5F1C, COX7A1, NDUFC2, SDHB, ATP5F1D, NDUFA11, UQCRFS1, ATPAF1, NDUFB7, ATP5MC3, COX4I2, COX17, ATP5F1A, DMAC2L, COX7B

Column: 1471-2164-9-18-S1.xls-Human-Gene_Symbol
Caption: relationships among the expression patterns of OXPHOS genes and other groups of genes. Figure **1**  Additional file 1Ordered list of genes used for mRNA profile in figure 1b. Sheets 'Human' and 'Mouse' contain the ordered list of genes based on Figure 1b. Each row includes the corresponding GNF probe-set ID, the gene symbol, and its classification (based on enrichment of genes of a particular function)  Click here for file
Genes (900): MRPS16, LDHB, GAPDH, TUFM, BAK1, HSDL2, PMPCA, COQ8A, ENDOG, MRPL9, MBL2, SCD5, MPO, GYPA, MYH4, SCD, ACO2, PDPR, TAT, DIABLO, NDUFA1, FIGNL1, MMAB, SLC9A6, DAP3, MCL1, SLC1A3, TIMM9, ECD, ANXA2, MRPL23, COX7C, TRIM14, MRPL13, TIMM17B, ALDOB, TFAM, RTN4IP1, NDUFB5, HSPA9, PFN1, MGST1, MRPS26, LACTB, OLAH, MRPL19, PDHA1, FH, ATP5F1A, IDH3G, NDUFA7, UQCRH, LYRM2, ACSL6, MTRF1L, AKAP10, MTRR, BSG, DUSP1, IDH2, DNAJC15, ME1, PPOX, SDR39U1, FADS6, PPA2, SLC1A6, EEF1A2, ENO2, ALDH5A1, CYB5B, MRPS25, PRKAA2, MRPL40, CYP24A1, COX7A2, BAX, UQCRC1, VPS9D1, PRKAG2, GRPEL1, PKM, SH3BP5, MRPS30, PTGES2, IMMP2L, GAPDHS, ME2, AASS, ETFB, LDHAL6B, PDSS1, SQOR, SUPV3L1, MTX1, SLC25A12, ACADL, GTPBP3, NUSAP1, MRPS5, ACTA2, TIMM21, SFXN5, FARS2, PCK2, NLN, CKMT2, CS, RAF1, ITGB1, GLUD1, SYNJ2BP, C1QBP, RDH13, MRPS31, STARD3, GPX7, LDHA, OGDH, SLC25A20, NDUFC2, ATP2A2, SLC35E3, CRYZ, CYP27B1, ATAD3A, NDUFA10, HSPE1, HINT2, CYGB, ACLY, RSPH14, PRODH, GATM, MRPL12, STIP1, HK1, TMEM54, LYRM4, SLC25A5, NDUFS3, NDUFS8, AK3, CKAP4, PDK3, ATP5IF1, MRPL37, DUT, MRPS22, FHL1, MSMO1, AK2, GCAT, CHKB, HSPA1A, ATP5MC1, ADPGK, CCL5, GCK, HK2, SHMT2, PLA2G4A, MRPS23, ACACB, ECI1, MTIF2, FKBP8, PDP2, DRC10, NDUFB4, ATP5MK, ABCB10, NDUFA6, DCXR, ECHS1, STK25, NDUFV1, GLYAT, APCS, SLC25A6, HSD3B1, GK2, CAT, YWHAZ, BID, COXFA4, FECH, FABP3, TIMM10B, MTCH2, MCCC2, CPT2, GDI2, ABCF2, PRSS3, PYCR1, GPD1L, FABP4, MRPL30, SLC25A16, SLC25A51, DNAJA1, ALDOC, GPI, KIF1B, MRPS7, FIBP, CNNM3, DEGS1, SLC25A39, PI4KB, GATB, SLC25A25, LARS2, LIAS, GRHPR, MRPL39, IREB2, MRPL18, NDUFB1, AGXT2, SCLY, RPS6KC1, SCARA3, TMED10, PANK2, MECR, COX5B, MSN, HDC, GCDH, FTSJ3, ALOX15B, GLRX3, EHD2, MRPL52, UQCC1, PGK2, CLYBL, SLMAP, GCSH, AKR1B1, PC, MACROD1, EZR, EHD4, UEVLD, CYP11B1, ACTG1, SDHB, NFU1, STAR, HCCS, SAMM50, SSBP1, CYP27A1, GOT1, MFN2, BBOF1, RAB21, IDH1, HADHA, UBE2N, OAS2, MCAT, MCCC1, RPN1, MT-ND5, TXNRD2, UQCRB, PHB1, PLA2G2A, TPO, SUCLA2, COX17, TOMM7, MRPS35, BCKDHB, ACOT9, ATPAF2, ACSS1, CPT1C, OXA1L, PLN, DUOX2, TIMM23, TMLHE, KGD4, PSMA7, TXN, PRDX6, ATP5PF, ELOVL2, VIM, ANKRD2, ACBD3, CA5B, H3-3A, IPCEF1, NDUFB2, AGMAT, HTRA2, RAB5C, UNG, GPD2, ANXA1, SDHA, RAB11FIP5, AUH, NDUFB10, TIMM44, VDAC3, COX6C, YME1L1, MRPL46, SLC5A3, GPX5, VDAC2, MRPL2, PRKAG1, GLRX2, COX6B1, MTCH1, DMAC2L, NDUFAF1, HSP90AA1, TK1, COX6A1, MAOA, AADAT, MRPL48, L2HGDH, BCO2, TMED9, ATP5ME, TRMT1, HMGCS2, HSPA8, CD59, VAMP1, SLC25A23, MARS2, MAGEB1, MRPL22, SLC25A3, CPT1A, IMP3, COQ3, MIPEP, MRPS17, ALDH1A2, PARK7, MRPS14, ALDH6A1, RAB32, AIFM1, FXN, MTHFD1, OXR1, CYCS, TSPOAP1, CD14, AMACR, MMAA, SUCLG1, SLC13A2, ALDH1A3, SELENOP, SPG7, HBB, CHCHD6, UROS, GIMAP5, DNAJC19, APEX2, AK1, ANGPTL7, MTHFD2, NDUFA9, UQCRC2, PRDX3, LIPT1, PNKP, FASN, MTIF3, AMT, ELOVL3, ACAT1, SDHC, ATP5F1C, PFKP, ALDH3B2, SLC25A22, ACADM, CDS2, MRPS28, MRPL16, TESMIN, USP32, ANXA5, RAB35, SLC27A2, LRPPRC, ABCB5, AACS, SNX7, PPM1K, NDUFB7, ACADS, BBC3, TOMM40, NLRX1, OXCT1, KRT1, UCP3, MDH2, MRPS15, CA5A, CYB5A, RAB14, MRPL14, HCLS1, ALDH7A1, MYBPC3, AASDHPPT, SIRT3, CAVIN1, OXSR1, ABAT, SLC25A29, UBE2L3, ESRRA, SFXN2, ACACA, CHDH, LETM1, DGLUCY, BCKDK, PDHX, SLC4A1, COQ6, HADH, GPX4, CNNM2, GLDC, PCCA, GFM1, MTFP1, DMGDH, ATPAF1, GPX1, GOT2, CRBN, NDUFA13, ABHD11, ETFDH, ACOX1, MAOB, BLVRB, HSD17B10, MRPL1, MDH1, HSPA5, COX10, SLC25A40, MRPS12, IVD, SLC25A24, NDUFA12, COX7B, HSPA1L, PGK1, COX6A2, HIBCH, NDUFC1, HSD17B4, UBB, SLC25A26, CRYAB, MYCBP, ALDH4A1, SLC25A4, IDH3A, ALDOA, HSD3B2, NDUFS1, TOMM70, MRPL4, LDB3, RNASEL, ACTN2, DDX1, NDUFB6, FADS3, AIFM2, CPOX, ATP5MF, ACO1, NIPSNAP2, SDHD, ATP7B, XPR1, RAB33B, PIN4, CANX, FDXR, SLC25A21, OPA1, HADHB, ENO1, EEF1G, RSPH9, DOCK6, MRPL35, HMGCL, HMGCLL1, SHC1, PSME1, UQCR10, ALAS1, SURF1, APOA1, PFKL, CYC1, SOD1, CLPX, PGM1, CLPP, NDUFS6, ODC1, ATP5MG, FADS2, ACAD9, MRPL42, SCO1, LYPLAL1, COX8A, ETFA, NR3C1, PDHB, TOMM20, GLS2, OTC, SLIRP, ALB, TAF1, PFKM, TIMM8B, MRPS11, MRPS2, HSPA1B, BPGM, ATP5MC2, DNAJA3, NDUFB9, DBT, HSPD1, RPS6KA5, MGST3, BCS1L, ATP2A1, SOD2, CMA1, ABCB8, ARHGDIB, PPIB, ALDH1B1, FBN1, PDK1, DGUOK, NME4, MRPL27, UCP1, MRPL11, ACADSB, MTCP1, PMPCB, NDUFA3, NT5M, MPST, SIRT4, SLC25A2, HAGH, ATP5PB, PNKD, NDUFA8, BCL2, MRPS27, MRPL17, PHB2, OPA3, PPARGC1A, SLC25A47, MYH7, MRRF, ATOX1, MTRF1, BAD, FMC1, MRPS10, MRPL41, EPX, TSFM, ENO3, SLC25A14, H1-6, TIMM22, TXN2, DLD, CBY1, TP53, CYP11B2, RAB1B, GABPA, SLC25A17, PRDX2, ECH1, ATP5MC3, ABCB7, LYZ, MRS2, MRPL49, PIK3C3, SLC25A32, TWNK, IMMT, AFG3L2, SUCLG2, NFS1, VDAC1, TPI1, CDK5RAP1, ECI2, PISD, NDUFS7, RAB6A, RAB2A, NDUFB11, CNNM1, PGAM1, BCL2L1, HK3, GLS, MRPS18A, COA3, UCP2, MRPL45, PITRM1, PRDX5, PRSS1, TIMMDC1, POLRMT, NDUFS2, ALOX12, FANCD2, COX5A, SLC25A13, TIMM8A, LPO, CRAT, TFB1M, HBG2, PLA2G1B, CARD19, MRPS18C, TNNI3, SERPINA5, CDH13, PRDX1, HLCS, MRPL28, COX4I1, NNT, ASAH2, ATP1A3, PTGS2, MRPL15, CISD1, COX7A1, WARS2, PTGS1, SARDH, ECSIT, ALDH3B1, MMUT, MRPL32, SLC38A3, MSRB2, GNE, AGXT, GLUD2, HSPB1, CKM, PI16, TSPO, GATD3, POLG, LLGL1, MRPL10, OAT, GPAM, BNIP3, MRPL38, SPR, FIS1, SLC25A10, BDH1, PRKAA1, PDP1, TFB2M, STAG1, COX4I2, ABCB6, CTSD, DES, ATP5PD, MICOS13, NDUFAB1, RTN4, COX7A2L, MRPL3, GFER, BLTP3A, NIPSNAP3B, DLST, ANXA6, SFXN1, SUOX, CASQ2, ACOT2, TOMM34, ACSM1, TST, MAPK11, COX11, NDUFA11, GNA12, ATP5F1E, SERPINA1, SIRT5, RAP1B, MYH3, ATP5F1D, ATP1A1, LMNA, PPIA, PDK4, PGAM2, MRPL33, TLN2, BNIP3L, PKLR, SLC25A11, ATP5F1B, PRKAB2, CYP11A1, COX15, HSD17B6, CHMP2A, PINK1, DNM1L, SLC25A28, MRPS18B, MTERF1, CIDEB, MDH1B, MCEE, MRPL57, NUDT9, HSD11B1, TIMM10, FXYD1, BNIP1, SCP2, H4C14, ACSL1, HOOK2, NDUFV2, GRPEL2, MSRA, MRPS33, CHCHD2, PDK2, SLC25A15, CLIC1, ARG2, BCL2L10, COQ7, PEMT, BCL2L13, NDUFS5, IDH3B, NDUFB8, COL6A1, TOP1MT, ALDH2, GSS, OAS1, SLC25A1, FOXM1, ATP5MJ, TRIT1, ELOVL4, FPGS, GPX2, SLC38A2, PLP2, FADS1, GSR, CPS1, MUTYH, FDX1, TAGLN2, LONP1, HDHD5, GNG12, RAB15, NUDT1, FUNDC2, LCN2, CFL2, PPIF, ACSL4, PDHA2, SPTAN1, PMP2, PDLIM1, P4HB, BCKDHA, SARS2, MRPS34, VPS4A, TRAP1, LDHC, MRPL34, ACAA2, ITPK1, ANXA11, GK, MRPS21, AKAP1, ECHDC3, OXCT2, ACSL5, SLC25A37, UGGT1, MRPL24, BCAT2, OGG1, ABCE1, ME3, STOML2, POLG2, SPTBN4, ALAS2, MRPL44, TP53I3, MLYCD, KARS1, ACADVL, ABCC12, NRF1, PRKAB1, PRKAG3, NDUFS4, MFN1, NDUFA5, APOH, MRPL20, ELOVL1, PDIA3, CASQ1, TTN, MRPL47, RNF130, TIMM17A, MTX2, TIMM13, DHODH, TRNT1, DLAT, ANXA3, RAB10, ACSL3, RMDN1, HSP90AB1, TK2, DECR1, PRPF6, UQCR11, YWHAE, MYH6, ATP5PO, SGK2, UQCRFS1, NDUFB3, ARHGAP1, HIBADH, ACAD8, LRRTM1
